Gene lists read by software from the paper's tables and supplementary files (Rummagene). Names were converted to human gene symbols, whatever the organism studied; row order is not kept.

Genes (9): FLT1 FLT4 ARNT KDR VEGFC HIF3A ELAVL4 HIF1A VEGFA
Column: 1753-6561-5-S9-S113.nxml--Gene
Caption: method can be seen in FLT1, which was simulated to have 8 out of **2**  Proportion of rare and common causal SNPs per risk geneARNTELAVL4FLT1FLT4HIF1AHIF3AKDRVEGFAVEGFC

Paper: PMC3287837
